Paper: PMC7277408
Source: Rummagene, which extracts columns of genes from supplementary tables. Genes are given as human symbols even where the study used another organism, and not in the table's order.

Column: ijerph-17-03714.nxml--Explanatory_Variables
Caption: **Table 6**  Results of LR analysisX1X2X3X4X5X6C1C2C3C4C5C6C7C8C9C10C11
Genes (9): C3 C5 C9 C4A C2 C6 XPR1 C12orf57 C7
